Paper: PMC11831416
Gene lists read by software from the paper's tables and supplementary files (Rummagene). Names were converted to human gene symbols, whatever the organism studied; row order is not kept.

Column: FSB2-39-e70391-s001.xlsx-Sheet1-Gene_Name
Genes (492): VARS2 EIF3M DECR2 RPS15 EML4 AGRN LAMB2 SFN AFDN ITIH2 CA5A RETSAT IRF2BPL HADH ADD3 SQOR NIPSNAP2 CLUH GPC3 COBLL1 KLC1 TUBG1 APOH TCOF1 RPL27A PPAT SRC MRPL2 WDR4 MTTP LDLR SLC39A4 RPS10 PEG3 SDC2 MT2A ADAM10 NDC1 GRN SUN2 AGXT GGT1 SLC16A1 SCRN1 MLYCD LRRFIP1 SPAG9 RPS11 BAG6 APLP2 NANS ACADSB LAD1 TBC1D4 KLC4 LIMA1 SCP2 RIF1 ETF1 PDZK1 RPL21 ALDH1A1 RPS23 SIRT5 GAS2 PHC2 RPL26 ASPH GSTK1 RPSA AP2S1 RAB1A VASP CSRP1 TFCP2 SHPK RSL1D1 NDRG1 PCCA UBE2G1 KRT8 DIAPH1 CTNNA1 SCPEP1 SCD TERF2IP H4C1 TWF1 ALG2 MAOA RRP1B SEC23B ARHGEF1 ARSL NDUFA6 TIMM23 MVD CLIC1 RPL10 ACSM2B LMAN1 FAM169A CASK HACL2 GARS1 ALDH3A2 UGT2A3 PPME1 TJP1 NUP43 SHMT1 IGSF1 FASTKD2 CYB5A HACD2 ACSL3 HELLS USP9X TAGLN SYNJ2BP ADH6 ACOX1 APOA1 ACACA PLS1 SULT1A4 TRIM27 DHFR ARFGAP3 EHBP1 ZNF326 RPS15A A1CF STK26 WARS1 HINT1 MTERF4 EPHX1 TRMT1L PON3 SFXN2 RPS24 EGFR MORF4L1 IMPA1 APOE RCN1 KRT18 PLK1 C2orf72 ALDH1L1 CYP27A1 H2BC12 SUCLG1 TIMM13 PAK2 FTCD RELN VAC14 FAM50A ACY1 TCEA3 BPHL APMAP PSMB8 ALCAM CSNK2A2 SH3BGRL2 DMD TNS3 PIPOX PDK1 ABCC1 DHX30 RMND1 ENPP1 ACSF2 NUP210 NPC1 BTF3L4 RRM2 CDH2 AAMP GNE CAST HSPA4L MARS1 CKB OPA1 ARID3A ELP1 DBN1 PRP4K PTGES2 LAMB1 CKAP4 PHB2 PKLR CORO1B NUP133 MYO1D MAP4 SELENBP1 TKFC CPSF2 AUP1 SUPT6H VPS28 BCCIP PPP6R2 STOM DHRS1 ICAM1 XYLB HSPB1 NT5C3A TMEM43 FADS2 AK1 GLUD1 COA3 SPTLC1 LRPAP1 UBL5 SERPINA3 ALG1 RGN ATXN2L TES DCXR ADH4 SULT2A1 LIN28B ASNS ITGB1 MTARC1 MFN2 CXADR TYMS DDB2 UBE2D3 NUDT16L1 ABCB10 DDOST FNDC3B FASTKD5 DBT RPS9 CES1 YARS1 UAP1 TOP2A CHAMP1 HMGCS1 ACADVL NUBPL RPS18 MAPRE2 SMPD4 P4HA2 TMT1B RIOX2 ROCK2 NAMPT WFS1 TXNRD2 GSTA1 AASS ARG2 TRNT1 HNF4A MATN3 POLR2C SLC4A1AP UFSP2 PCNP GART MMAB PLLP LGALS1 HECTD1 AGFG1 STRN3 PDXK STK39 RPL14 ATP6AP1 ALDOC S100A13 PAH TUBB3 COL18A1 SETD3 ATAD2 S100P SERPINE1 SAR1A WDR46 DNM2 MAOB MYO1C FMO5 PPIE NID1 GDI1 JMJD6 ALG5 DSP POLR2G NUP35 RPS13 CD74 U2AF2 DGAT1 MTCH2 RPL10A ACOT1 GMDS F2 PLD1 PECR ECI2 GCDH ASGR2 RNASET2 GLRX TGM2 PLS3 ZMYND8 TIMP3 CHCHD5 HK2 EPHA2 RNF2 GRHPR PVR CAT LAMA5 EHHADH ACAA2 DNMT3A CHST13 FKBP5 NCOA5 ASRGL1 CAD DHRS2 NDUFA12 FAM120A ALG9 AURKA ATP2B4 GBE1 ECHS1 TOP1 EPB41L2 NIF3L1 PRODH2 CP TIMM8A PDXDC1 VASN ALDH6A1 ACSL5 DSG2 SLC2A1 TP53I3 SORBS2 CERS4 PRKCA MCM5 NT5DC1 MCCC2 GOT1 RPL17 GADD45GIP1 PCYOX1 NIBAN2 LPP ANKFY1 AGPS GALNT1 LMNA SMARCA1 YWHAH MAGED1 DDC FCGRT SFXN3 CPS1 SERPINA1 MCM2 SLC2A3 CIAPIN1 ITGAV RAVER1 POLR2A MYLK SORL1 TSR1 LAMC1 SLC16A3 MCCC1 MRPL37 SMIM1 UBE2Z RPL18A ITPR2 NUMA1 ACOT8 NOL10 ISYNA1 KYNU AHSG UBQLN4 MOV10 GK SULT1A1 NADK2 POLDIP2 UGT2B11 NT5DC2 SLC6A14 SLC38A5 ZYX UBE2G2 COQ8A NIPSNAP3A MAP4K4 SLC38A2 RPL3 GNS H3-7 CCN2 FECH HSD17B2 HSD17B10 SGTA IMP3 UHRF1 PIP4K2C AARS1 MMUT LYZ SORD BCKDHB TFPI ACSS2 TMEM120A ARMC6 ITGA2 DUSP9 CEMIP2 MAPK14 SPTLC3 ACOX2 RAD50 LGALS3 STIM1 RBP4 CD2AP SERPINB9 ECI1 ACSL1 MRPS27 DCTD IGFBP1 SLC30A1 ATP1B3 CDC27 H2BC11 SNX9 DOCK7 GNPAT PPP6R3 CDK5RAP1 TARS1 SQLE HINT2 ARHGAP18 THBS1 TMEM41A HBA1 CTNND1 CARS1 RUFY1 SERPINA5 MGAT2 UMPS ABCC2 VWA8 NUP160
